Paper: PMC7705597
Gene lists read by software from the paper's tables and supplementary files (Rummagene). Names were converted to human gene symbols, whatever the organism studied; row order is not kept.

Column: v1.xml-Table_1-Acronym
Genes (25): BBS2, HESX1, NSMF, MKRN3, GNAS, ANOS1, IL17RD, LEP, PROKR2, GNRHR, PROK2, NR0B1, GALT, FMR1, LEPR, DLK1, CHD7, FGF8, KISS1, FGFR1, TAC3, LHX3, KISS1R, PROP1, TACR3
